Source: Rummagene, which extracts columns of genes from supplementary tables. Genes are given as human symbols even where the study used another organism, and not in the table's order.

Genes (82): ACER3, ADAM17, ADGRE3, ANKRD36, ANKRD36B, APOBEC3D, ARRDC4, ARSK, ASAP2, C12orf75, C3, CBLB, CCR1, CD101, CD14, CD69, CLEC2D, CLEC5A, CPQ, CST7, CYP1B1, CYP27A1, DAPK1, DEFA1B, DSC2, DUSP16, DUSP6, FBP1, FGR, FLT3, FUCA1, G6PD, GNG5, GPAT3, GPR18, GSAP, H1-0, H2AC13, H3C11, H3C4, H4C2, H4C3, H4C4, HBEGF, IFITM1, LACC1, LIMA1, LRBA, LY9, MCEMP1, MGST1, MLLT3, MYOF, NDST1, P2RY8, PDK4, PEX3, PGD, PIK3IP1, PIK3R1, PIM2, PLCL1, PRDM8, PRDX2, PTAFR, SASH1, SERPINB2, SLC16A10, SLC16A6, SLC2A1, SLC37A2, SNX10, STAT4, TALDO1, TCF7L2, TMC6, TMC8, TMEM150B, TNF, TRIB2, USP32, VSIG4
Column: toxins-12-00621.nxml--Probe_ID
Caption: to the log fold change in monocytes of patients with ESRD compared to HCs (**Table 1**)  Upregulated and downregulated DEGs (50 each) common in ESRD patient-derived monocytes and ex vivo IS-treated monocytes. Common DEGs are listed according to a log2 fold change (p < 0.05, FDR < 0.25)IS16967771CD14NCF1CMYOFMCEMP1DSC2CCR1ADGRE3CYP27A1TCF7L2FGRDUSP6DAPK1PDK4FBP1NCF1BCYP1B1PTAFRHBEGFSNX10SLC37A2PGDVSIG4ARRDC4FLT3LOC644090NDST1CD101CLEC5ATMEM150BMGST1C3USP32H1F0SLC16A6MIR22HGLACC1ACER3ADAM17TNFSASH1G6PDFUCA1ASAP2SERPINB2GSAPCPQGPAT3TALDO1GNG516781893SNORD116-1DEFA1BCD69TRAJ17TRIB2STAT4SNORD116-20LY9CLEC2DDUSP16PIM2CST7MLLT3IFITM1TRGV3HIST1H2AISNORD72HIST1H3ILIMA1PIK3IP1ANKRD36BHIST1H3DANKRD36SRP54-AS1C12orf75SNHG14ANKRD20A5PSLC2A1PRDM8HIST1H4DARHGAP27P2HIST1H4CTNRC6C-AS1HIST1H4BSLC16A10GPR18P2RY8ARSKPRDX2LRBATMC8LOC102723630CBLBAPOBEC3DPIK3R1septin 6LOC728554PLCL1PEX3

Paper: PMC7601745
